Paper: PMC11962416
Gene lists read by software from the paper's tables and supplementary files (Rummagene). Names were converted to human gene symbols, whatever the organism studied; row order is not kept.

Column: pnas.2424730122.sd03.xlsx-CT26_Lox_Top50-Unnamed_1
Genes (45): ATP5PF HSPE1 CRIP1 PSMA2 RPL41 S100A9 SNRPG PFDN1 PRDX1 SNRPE COX6C SSB COX7B LGALS1 S100A4 ATP5MG ADAMTS4 COL4A2 DBI COX7A2 CNBP OST4 NDUFA2 ATP5MF MRC1 SEC61G MYL6 PSMB7 SNRPD2 RPS27L ABCC3 SLIRP MAGOH RPL39L RPL11 HMGB2 NEDD8 EBNA1BP2 ADAMTS1 S100A10 PRXL2A PSMB1 NPPB UCHL3 LSM3

Column: pnas.2424730122.sd03.xlsx-CT26_Serpine1_Top50-Unnamed_1
Genes (42): COL4A2 PLXND1 PER1 POSTN TET2 S100A9 NOTCH4 PTPRB SIK1 TPSB2 RARRES2 CLDN12 MRC1 SOX4 ADGRF5 CCL8 TIMP1 IGFBP5 THY1 S100A6 F13A1 LGALS1 MMRN2 KDR RALGAPA2 FGFR1 CCN1 CYP51A1 ADAMTS1 INHBB DBI SPARCL1 DIO2 COL4A1 PECAM1 CPA3 ABCC9 PLAUR CDH5 ROBO4 FLT1 PSAT1

Column: pnas.2424730122.sd04.xlsx-B16F10_Fbn2_Top50-Unnamed_1; pnas.2424730122.sd04.xlsx-Cytoscape_Fbn2_nodes-hugo
Genes (48): TUBB2B MYOF IFIT3 LRG1 HP PREX1 AFAP1L1 ANXA2 PPM1L IRF7 EGLN3 ISG15 SPCS3 NRP2 ADAMTS1 DST ETS1 ABLIM1 CPE FNDC3B PKP2 MLANA ZBP1 OAS3 FURIN IFI44 CDH19 CD109 PAM PSRC1 SRGAP3 PHLDA3 INPPL1 RAB32 SAMHD1 TMOD1 MBNL2 RAPGEF1 NEK7 CHST11 MAP1B IQGAP1 CAV2 COL4A5 CSRP1 ENAH NPC2 ARHGEF10L

Column: pnas.2424730122.sd04.xlsx-B16F10_Lox_Top50-Unnamed_1; pnas.2424730122.sd04.xlsx-Cytoscape_Lox_nodes-hugo
Genes (48): HMGA1 ACTN4 SPTBN1 CCT6B GPX3 MC1R TLN1 MRS2 MLANA VIM HSPE1 PCDHGB2 DAG1 GNAO1 CCND1 SDK1 LYST TAGLN CHSY3 PPID FBLN5 PMEL GIT1 CLU TBX2 NFATC2 SRC IQGAP1 MAPK8IP1 RAPGEF4 IGSF8 SYT4 PAPSS2 HNRNPC MYADM LARS2 VAT1 TSPAN2 ACTA2 AACS FLNA DUSP4 TUBB3 ATP1A1 PLEKHA6 DPT TGFA AEBP1

Column: pnas.2424730122.sd05.xlsx-B16F10_EMI_Top50-Unnamed_1; pnas.2424730122.sd05.xlsx-Cytoscape_EMI_nodes-hugo
Genes (46): LDLR KLF6 FCGBP CUBN GPX3 DHCR24 TMOD1 FMOD IL1RN CD109 SLC16A7 ABCA13 CST3 FOS ADAM8 HYAL1 ADAM9 LIPG RASGRP3 ABCA12 AKAP12 LARS2 MME ZDHHC2 KPNA2 KBTBD8 IRS1 H1-2 NDRG1 LMTK2 PRSS12 ZNF568 ACTA1 MSMO1 ZFR2 CLU LMNA TNNC2 UBB CD68 TTBK1 EEF1A2 ANXA4 LGALS3 THBS4 COL18A1

Column: pnas.2424730122.sd05.xlsx-B16F10_C1Q_Top50-Unnamed_1; pnas.2424730122.sd05.xlsx-Cytoscape_C1Q_nodes-hugo
Genes (44): CASP12 CDO1 CUBN MEST LRRC4B HMGCR FMOD SORT1 UBB DDAH1 PARP3 ST6GAL1 CCN5 LDHB SRSF11 ELN ABCA12 CD53 ATP6V0A1 SOX5 MBP TPCN1 LPCAT3 ARHGAP15 SQLE FADS2 ATRNL1 CPXM2 WIPF3 TLCD4 RLBP1 CST3 PDK4 KRT17 H1-2 DMBT1 CLCN5 EPHX2 GZMB GSDMD LIPE MS4A7 CD36 TBC1D16

Column: pnas.2424730122.sd06.xlsx-SS-Gene_names
Genes (10): SULF1 PTX3 CTHRC1 NID2 VCAN EMILIN2 SFRP2 SERPINE1 LAMA4 TIMP1

Column: pnas.2424730122.sd06.xlsx-EV-Gene_names
Genes (10): TIMP1 VCAN LAMA4 ARSI EMILIN2 SERPINE1 PTX3 NID2 TNFAIP6 SULF1

Column: pnas.2424730122.sd06.xlsx-Tissue-Gene_names
Genes (8): NID2 VCAN EMILIN2 LAMA4 SULF1 CTHRC1 PTX3 TIMP1

Column: pnas.2424730122.sd06.xlsx-TABLE-Unnamed_0
Genes (17): SFRP2 NID2 CTHRC1 SULF1 LOX PTX3 APLN VCAN IGSF10 FBN2 SERPINE1 EMILIN2 LAMA4 ARSI ESM1 TNFAIP6 TIMP1
